Source: Rummagene, which extracts columns of genes from supplementary tables. Genes are given as human symbols even where the study used another organism, and not in the table's order.

Genes (7): NANOG PAX6 SOX2 SALL2 CDX2 TUBB3 POU5F1
Column: 41419_2024_7088_MOESM2_ESM.xlsx-Sheet1-Supplementary_Table_S1_Antibody_information

Paper: PMC11442768
